Paper: PMC4196154
Source: Rummagene, which extracts columns of genes from supplementary tables. Genes are given as human symbols even where the study used another organism, and not in the table's order.

Column: oncotarget-05-6654-s001.docx-1-Gene_Name
Caption: on publicly available microarray datasets and found that P4HA1 is over-expressed in prostate adenocarcinoma (**Supplementary Fig. S1A**)
Genes (6): P4HA1, MMP2, FLRT3, P4HA2, MMP1, EZH2
